Paper: PMC10546409
Gene lists read by software from the paper's tables and supplementary files (Rummagene). Names were converted to human gene symbols, whatever the organism studied; row order is not kept.

Column: Table_2.xlsx-Supplemental_table_2-Supplemental_table_2_The_differentially_expressed_E3s_proteins_in_lung_squamous_cell_carcinomas
Caption: Click here for additional data file
Genes (12): AHR, ARIH1, DTX2, HUWE1, ITCH, KCTD10, LRSAM1, MIB1, RAD23A, RNF167, TRIM47, UCHL1

Column: Table_1.xlsx-Supplemental_table_1-Supplemental_table_1_The_differentially_expressed_E3s_genes_in_lung_squamous_cell_carcinomas
Caption: including 58 up-regulatyed E3 genes and 19 down-regulated E3 genes ( Figure 1 , **Supplemental Table 1**)  Click here for additional data file
Genes (76): AURKA, BARD1, BRCA1, C10orf90, CBLC, CCNF, CDC20, CDCA3, DCAF12L1, DTL, DTX2, EPS8L3, F12, FBXL19, FBXL6, FBXO15, FBXO27, FBXO32, FBXO45, GAN, HECW1, HECW2, HLTF, IRAK1, KLHL13, KLHL17, LHX1, LNX2, MARCHF11, MEX3B, MKRN3, NEDD4L, NEURL1, NHLRC1, PARP1, PDLIM2, PDZRN3, PPARG, PRC1, RFPL4A, RFWD3, RNF125, RNF144B, RNF180, RNF182, RNF183, RNF186, RNF39, RNF43, RNFT2, SIAH2, SKP2, SLC2A1, SOCS2, SOCS3, TBL1X, TNFAIP3, TRAF4, TRAIP, TRIB3, TRIM15, TRIM17, TRIM2, TRIM22, TRIM31, TRIM46, TRIM49, TRIM58, TRIM59, TRIM63, TRIM7, TRIM71, TRIM9, UCHL1, UHRF1, WDHD1

Column: fendo-14-1220108.nxml--Starting_factor
Caption: molecules that affect the ubiquitination pathway and interfere with the treatment of LC ( **Table 6**)  Small molecules affect ubiquitination in the treatment of lung cancerNrf2PLK1PD-L1IGF2BPsSLUGDX2ENO1SETDB1
Genes (6): HSPA9, USP10, USP46, USP5, USP53, USP7

Column: fendo-14-1220108.nxml--Ubiquitination_of
Genes (6): CCND1, HMGA1, PHLPP1, PTEN, SMAD3, SRSF1

Column: fendo-14-1220108.nxml--Substrate_protein
Genes (5): CD274, ENO1, PLK1, SETDB1, SNAI2
